Paper: PMC8371704
Source: Rummagene, which extracts columns of genes from supplementary tables. Genes are given as human symbols even where the study used another organism, and not in the table's order.

Column: fonc-11-709097.nxml--Gene
Caption: using NGS. The results of the sequencing analysis are shown in Tables 2 and **3**  Mutational analyses of primary and metastatic MiNENsARID1ATP53KRASATRXTERTRB1MYCAKT3RICTORFGFR1CTNNB1CDKN2ACDKN2BRAD50FANCD2
Genes (15): RB1, TP53, KRAS, AKT3, RAD50, CDKN2A, MYC, FGFR1, ATRX, FANCD2, TERT, CDKN2B, RICTOR, CTNNB1, ARID1A

Column: Table_1.docx-0-Small_nucleotide_variant_and_indels_Hotspot_genes_n_86_from_DNA
Caption: exons; copy number variations (CNV) in 47 genes and fusion drivers in 51 genes (**Supplementary Table 1**)  Gene lists for Oncomine Comprehensive Assay version 3 (n=161)  Click here for additional data file
Genes (30): BRAF, CDK4, BAP1, CCND1, AKT1, NF1, ETV4, AXL, CTNNB1, CBL, CHEK2, DDR2, CDK6, ERG, MSH2, EGFR, CCNE1, ETV1, ETV5, CDKN2A, ERBB2, ALK, FBXW7, CSF1R, ARAF, AR, BRCA2, BRCA1, BTK, ATM

Column: Table_1.docx-0-Small_nucleotide_variant_and_indels_Hotspot_genes_n_86_from_DNA_1
Genes (33): KIT, RET, HRAS, RB1, FGFR3, EZH2, NOTCH1, FGFR1, FOXL2, ERBB4, PTEN, PPARG, IGF1R, IDH1, PIK3R1, HNF1A, FLT3, NTRK3, GNA11, PDGFRA, KRAS, STK11, FGFR4, NF2, NTRK1, FGFR2, GNAS, ESR1, PTCH1, GNAQ, SMARCB1, RAF1, GATA2

Column: Table_1.docx-0-Small_nucleotide_variant_and_indels_Hotspot_genes_n_86_from_DNA_2
Genes (39): IDH2, PDGFRA, PIK3CA, ATRX, KRAS, BRCA1, TSC2, CDK12, KIT, BRCA2, JAK2, ATR, CDKN2A, KNSTRN, JAK1, MED12, KDR, TP53, MYC, ESR1, MYCN, AR, TSC1, ROS1, CDKN1B, MAPK1, MET, JAK3, MAP2K2, MAX, ERBB4, MDM4, MDM2, FGR, AKT2, MAP2K1, MAGOH, ARID1A, MYCL

Column: Table_1.docx-0-Small_nucleotide_variant_and_indels_Hotspot_genes_n_86_from_DNA_3
Genes (40): ALK, AXL, MYB, RAF1, FANCA, CDKN2B, CREBBP, NOTCH1, MRE11, MYBL1, PTPN11, PIK3CA, FLT3, AKT3, PPP2R1A, JAK2, NF1, SMO, MTOR, MYD88, MLH1, PPARG, NRAS, FANCD2, FANCI, NFE2L2, SF3B1, KRAS, RAC1, TERT, RHEB, PDGFRA, RHOA, CCND2, CHEK1, MET, RET, BRAF, AKT2, MDM4

Column: Table_1.docx-0-Small_nucleotide_variant_and_indels_Hotspot_genes_n_86_from_DNA_4
Genes (40): CDK6, SRC, H3C2, CCND1, AKT3, NRG1, PALB2, FGF3, RAD50, XPO1, NBN, CCND3, NOTCH4, PIK3CA, MSH6, PRKACA, PMS2, AXL, MAP2K4, PRKACB, PTEN, NOTCH2, POLE, STAT3, AKT2, ESR1, FGF19, ERCC2, NTRK1, FGFR4, CDKN2B, NOTCH3, NUTM1, PDGFRB, NTRK2, U2AF1, CDK2, H3-3A, SPOP, CDKN2A

Column: Table_1.docx-0-Unnamed_5
Genes (27): RELA, MYC, SLX4, RAD51, RNF43, NTRK2, TSC2, RSPO3, RAD51C, TOP1, RAD51B, SMARCA4, ROS1, RICTOR, SETD2, SMAD4, PDGFRB, PIK3CB, MYCN, TSC1, NTRK1, RSPO2, MDM4, RB1, RAD51D, TERT, NTRK3
